Paper: PMC8049516
Source: Rummagene, which extracts columns of genes from supplementary tables. Genes are given as human symbols even where the study used another organism, and not in the table's order.

Column: v1.xml-Table_2-Name
Genes (7): AP2M1, CHMP2B, CLTC, MAP6, TMEM106C, VPS11, VPS13D
